Paper: PMC11544325
Gene lists read by software from the paper's tables and supplementary files (Rummagene). Names were converted to human gene symbols, whatever the organism studied; row order is not kept.

Column: CAM4-13-e70398-s004.xlsx-S3-Supplementary_Table_S3_The_gene_lists_of_the_cancer_associated_genes
Genes (86): NTRK1, JAK2, BRCA2, ATM, MSH6, B2M, KMT2C, ERCC3, FBXW7, ELF3, KMT2D, HRAS, KDM5C, ERCC4, FANCC, FANCD2, PMS2, MDC1, MRE11, RAD54L, BRIP1, ERBB2, FGF19, NBN, EGFR, CDK12, RAD51, RAD50, JAK1, TSC2, FGF3, ERCC5, NFE2L2, AKT1, ATR, FGFR3, FGFR1, PARP1, PALB2, NF2, ERBB3, PIK3CA, BLM, PBRM1, ARID1B, TSC1, CDKN2A, KMT2A, EP300, MDM2, POLD1, CCND1, POLE, CDKN2B, FGF4, NRAS, CHEK2, ARID1A, NF1, NTRK3, FANCA, CTNNB1, STK11, STAG2, MLH1, CHEK1, FGFR2, PTEN, TERT, ERBB4, RAD51C, DNMT3A, KRAS, CDH1, RB1, BRAF, KDM6A, CREBBP, ALK, TP53, MDM4, MSH2, APC, NTRK2, ERCC2, BRCA1

Column: CAM4-13-e70398-s004.xlsx-S3-Unnamed_1
Genes (842): INPP4B, CCN6, PRKCG, PIK3CA, BUB1B, GABRA6, CD79B, XRCC3, SMARCA4, H3C11, PARP3, SOX17, RRAS, RHEB, FGF10, KIF5B, RPA1, HNF1A, GSK3B, DDX3X, GDF15, GNA11, PIM1, MCL1, PIK3CD, SMO, FH, SESN1, NRG1, DICER1, TSC1, ARID5B, MLH1, KRAS, SRC, SMC1A, HSP90AA1, PDE11A, IKZF1, SOS1, RIT1, CDKN2C, SETD2, CRBN, KMT5A, SOX10, SH2D1A, KMT2E, GREM1, TOP3A, IL10, MYB, PSMB2, SPTA1, ABL1, TSHZ2, PRKAA1, PCBP1, ID3, CD22, CDK6, SERPINB3, FUBP1, HES1, PTK2, CDKN2A, KLF4, ARID1A, MLH3, PIK3R2, DUSP4, ELAC2, INHBA, RELA, CENPA, ATR, ERG, ZNF148, C8orf34, NTRK3, AGO2, BRCA2, PMAIP1, BABAM1, ARFRP1, PTP4A3, CASP8, RECQL4, EMSY, HIF1A, FOXA2, TSHR, KMT2C, PAX5, UROD, ASXL1, MYCL, SPOP, IRF2, TNFRSF8, RGPD3, BRAF, PALLD, TYRO3, TTF1, PHF20L1, AXIN2, IDH2, BCOR, ARID2, H3C1, KEL, HSD3B1, IL6R, ELOC, SMARCA2, TBL1XR1, LATS1, TAF1, CD276, NEGR1, NOTCH1, FGFR4, KDM5C, LCK, GAB2, AURKA, BCL2A1, MAP2K4, AIP, JAK1, PRKACA, CBLB, CDA, FCGR3A, JAK3, FPGS, DNMT1, CUL3, RPTOR, MAP3K13, BCL6, EWSR1, AKT3, ARID1B, MUTYH, TUBE1, BCL2L2, MKNK1, SDHC, MAP2K3, THADA, APC, TPMT, IL7R, NFATC2, H3C10, H3-4, TEK, FCGR1A, SMAD7, H3-3A, SOD2, SMARCD1, WT1, RYBP, HLA-B, AXIN1, FANCD2, BARD1, RAC1, VEZF1, CD274, ETV5, TPM3, HOXB13, MAPK3, NUBPL, USHBP1, EZH2, NKX2-1, RICTOR, H3C6, CYP2B6, KIF1B, IRS1, YAP1, CHEK2, RAD52, PRKACB, INHA, ASCL4, UGT1A1, FANCB, FGFR2, RAD51, HRH2, TP53BP1, MEF2B, HDAC9, FGF3, CUL4A, ASXL2, BLM, KMT2A, MAPK8, NCOA3, PTCH2, NOTCH4, TCF12, FGF23, TIPARP, FBXW7, FOXL2, ERBB3, FCGR2A, PROKR2, NEK11, PRKCI, KDM5A, EED, SBDS, SNCAIP, RPS6KB2, PDPK1, EZH1, BIRC3, CHD2, SUFU, FOXO1, FLT3, IGF1R, HCK, PIK3C3, NUTM1, WHR1, MED12, SMARCA1, HMBS, MRE11, HDAC2, RRAGC, TRPS1, SMARCE1, INPP4A, MAX, CDC25C, ERRFI1, MYCN, FANCM, FGFR3, SOCS1, FRK, NF1, PHOX2B, H3C2, RPS6KA4, DIS3, PARP2, PPP2R2A, H3C3, BRD4, VEGFB, XIAP, EZR, NOTCH3, PTPRD, SIX1, TOP2A, ATM, TENT5C, ABCB4, PRDM1, PLK1, BTK, GALNT12, IFNAR1, CXCR4, ABRAXAS1, SLX4, LYN, GNAS, SRD5A2, PRKDC, FOXP1, GDF1, NSD3, WNT7B, AR, FCGR2C, POLE, MDC1, UMPS, CYLD, CBR3, MSI1, BCORL1, UPF1, SLC4A1, BTG2, MTUS1, XRCC1, RPS14, GSTT1, CCND1, SH2B3, FYN, BRCA1, PPP4R2, TUBG1, MGA, CCND2, VEGFA, PIK3C2G, RARB, DNMT3B, ETV6, MDM2, EIF4E, ABCB1, CTNNB1, DPYD, APCDD1, SESN2, SGK1, PPARG, TP63, SMARCC2, PHF6, TNFSF11, HNF4A, GNRHR, HSD3B2, EDNRA, MAPK8IP1, ERCC5, NAT2, PIK3R3, INSR, EPHB1, PTP4A1, TET2, STAT2, SPRED1, EPAS1, MAP3K14, SRSF2, GATA4, RAD51B, SMAD2, FGF12, PTPRS, RBM10, STK40, APLNR, NFE2L3, H3-3B, STAT5B, COP1, MTR, EPHA4, DUSP6, ADGRB2, USP48, SMAD4, KMT2D, CYSLTR2, RAD21, HDAC3, RB1, LRP1B, TMPRSS2, EPHB6, U2AF1, FAM135B, FGF19, KLF5, TGFBR2, RET, PTPRB, FCGR3B, TNFSF13B, RHBDF2, BACH1, ANKRD11, CYP17A1, RECQL, CBFB, LATS2, SYK, FANCE, FCGR2B, SMCHD1, PTPN13, CDKN2B, IKBKE, H1-2, NFE2L1, MITF, TAP1, XPA, FLCN, RARA, RPS6KA3, CARM1, CRLF2, WEE1, SMYD3, IRF4, RPL22, BCL2, BBC3, NFE2L2, GPS2, NUF2, TGFBR1, PIK3CB, ROBO1, SMC3, MAPK1, CD70, EPHB2, LZTR1, GLI3, DDR1, H3C14, DNAJB1, DDR2, TOP1, EIF4A2, ETV4, XPO1, RAB35, SUZ12, RRAS2, FLT1, GNA13, MTHFR, BAP1, JAK2, PSMB5, EGFR, RASA1, ELF3, ROS1, PARP4, SHOC2, TNFRSF14, PARP1, ICOSLG, RUNX1T1, PIK3C2B, ARAF, RPS6KB1, H2BC5, FGF6, ADGRB3, MECOM, ANGPT1, REL, TP73, CALR, DROSHA, DYNC2H1, GATA1, RSPO2, MAML1, SETBP1, SF1, PDGFRA, ACVR1B, BCL10, GPR101, KIT, GSTP1, IFNAR2, FGF4, CHD4, MSH4, FAT1, FHIT, STAT1, NRAS, RAF1, MAP2K2, DOT1L, ZFHX3, MST1R, SDHB, CDK4, PLCG2, STK11, NUP93, FAT4, ACVR1, PTPN11, AKAP9, DDB2, HDAC1, FGF7, FANCA, TCF7L2, TMEM127, SOX2, PIK3CG, VTCN1, TCF3, MSI2, SF3B1, HLA-C, SDHA, XPC, LTK, RXRB, VHL, CREBBP, MS4A1, TRRAP, CDKN1C, PAK1, MTOR, PMS2, POLH, CCNQ, SLC34A2, CCND3, PNRC1, EPHA7, SDHD, ELANE, MAP2K1, SOX9, SLAMF7, TSC2, TFG, PAK3, PAK5, RNF43, CHUK, PTEN, MSH3, MTAP, ATIC, CDH1, PRKN, CIC, KNSTRN, USP12, MYC, ANGPT2, P2RY8, IFNGR2, MET, NPM1, WNT10B, AKT2, PPP6C, HSPA4, ETV1, SLC22A16, SMARCC1, EP300, NSD2, LIMK1, ADGRA2, IFNGR1, ITK, NKX3-1, PDE4DIP, MERTK, TRAF2, PDGFRB, PLCG1, IL6ST, PDCD1LG2, LMO1, GPC3, RHOA, USP8, BMPR1A, CBR1, RXRA, AJUBA, ZNF521, STAT5A, PTPRT, CHD7, MDM4, SEMA3E, RAD54L, STAT3, CD79A, POT1, PMS1, CDKN1B, ERCC1, PRDM14, MAP3K1, TUBD1, SERPINB4, WNT10A, MPL, H3-5, NBN, ALOX12B, ESR1, DIS3L2, A2M, POLD1, NRG3, CFH, MAPKAP1, CSF1R, CDC42, MALT1, EXT2, XRCC2, HGF, TET1, RUNX3, ZNF217, FZR1, BRD7, GLI1, NF2, CDH23, EPHA5, FGF14, GJB2, GRM3, CSF3R, MSH6, MC1R, CARD11, C1S, BRIP1, HLA-A, KDM6A, RAD51C, PRKAR1A, HSD17B3, C1R, FANCF, GID4, CFHR1, PIGF, SPEN, KAT6A, INPPL1, STAT6, ERF, TAP2, PGR, AMER1, STAT4, NTRK1, H3C7, BCL2L11, SDHAF2, NTRK2, TP53, FNTA, MEN1, BTG1, EPCAM, FGFR1, TERT, EGFL7, ZRSR2, ERBB2, SMARCAL1, B4GALT3, DAPK1, HDAC4, CCNE1, IRS2, RBL1, H3C8, EML4, TBX3, ALB, WAS, MYBL1, PRKCB, CTLA4, ERBB4, ATF1, ABCC4, GGH, CRKL, RTEL1, SMAD3, TACC3, HDAC8, ADGRB1, MYOD1, SSTR2, TYR, NFKBIA, CFLAR, PRKD1, H3C13, NAT1, TRAF7, JUN, RAC2, SRCAP, GATA6, NTHL1, ASCL2, MACF1, IGF2R, KEAP1, NCOR1, PDCD1, CDK2, CHEK1, ATRX, ACTL6B, NOTCH2, RUNX1, DAXX, ZNF703, ABL2, F8, PALB2, PRKCA, AXL, IKBKB, PRSS1, MSH2, STAG2, NR3C1, TNFAIP3, SLIT2, PPM1D, EXT1, MST1, ROCK1, ZNRF3, B2M, MYD88, NSD1, ACTL6A, QKI, WRN, CUL4B, C1QA, MAF, WWTR1, RNASEL, PLK2, ERCC2, HUWE1, FAS, FGA, NAB2, NCOR2, FAT3, TUBB, PREX2, FANCC, H3C4, PTPRO, H3C12, PSMB1, DHFR, TLR4, SPRY4, CROT, EPHA3, PRSS8, CEBPA, E2F3, CDK12, PBRM1, CD74, YES1, IDH1, KLHL6, ACVR2A, ALK, EGR3, CDK8, ITGB2, SEMA3A, CFHR2, MYH9, DNMT3A, CSDE1, MSH5, RAD51D, SDC4, ERCC3, MSR1, CTCF, RAD50, GNAQ, BAK1, FOXA1, RXRG, CDKN1A, FLT4, CBL, GATA2, IGF2, APOB, ERCC4, RARG, NT5C2, PTCH1, PPP2R1A, DCUN1D1, BCL2L1, SHQ1, EIF1AX, AKT1, LASP1, CTNNA1, KMT2B, EPHA2, SESN3, FANCL, HRAS, BCR, FANCI, KDR, PIK3R1, GRIN2A, EPHB4, CDC73, FANCG, AURKB, CDX2, IGF1, GATA3, GEN1, RPL5, MUC1, TUBA1A, PDK1, SMARCB1

Column: CAM4-13-e70398-s004.xlsx-S3-Unnamed_2
Genes (1016): MNX1, PLAC8, ATP12A, IL1RAPL1, PTPRT, ELL, HOXB13, KCNQ2, IL6ST, IKZF1, BBS9, EPHB2, GNA12, GNAS, JAK3, CRNKL1, SOD2, SLIT1, GATA3, NTHL1, OR11G2, RYR2, SMARCB1, PGR, COL1A1, RB1, AXIN1, APEX1, GSTM5, DNMT1, EPHA4, MET, ELMO1, CBR1, LPP, IKZF3, SDHD, SH3PXD2A, RASGRP1, G3BP1, TOP2A, CDH18, SRD5A2, SLIT2, SEMA3A, RASA1, SETDB1, ANK3, ELN, TUBB3, UBR5, PIK3R3, INPP4A, PARP1, CYP19A1, THRAP3, CTNND1, RAD50, TPM3, VIM, MYC, PSIP1, HOXD11, PIK3R2, WT1, ESR2, PDCD1, LZTS1, PIK3CB, OR5L2, ROCK1, LEF1, POU2AF1, COL2A1, GKN2, FAT2, TXNIP, CKS1B, MGA, TLE1, STK11, EME2, ELF3, CACNA1D, PLXNA1, AXIN2, TSC2, CASP1, CBL, STAG2, XPO1, BMPR1A, HOXA9, FLT4, NUP107, PPP2R1A, CHI3L1, FCGR2A, CSMD3, SERP2, KDM3B, DNMT3A, ZFP36L1, NAV3, TSHZ2, ETV5, HRAS, ARID2, SPEN, BNC2, RBM10, RUNX1T1, ARHGAP35, ACVR1B, SPRR3, PBRM1, KLK1, H3-5, VEZF1, HSD3B1, CYP3A4, BCL3, SPTA1, EPHB6, FGFR4, INPPL1, ABRAXAS1, MYH14, CNTNAP1, EZR, ERCC3, JAK2, CDH11, BCOR, BCL11B, CD22, NCOA2, IRF6, MEF2C, DICER1, EPHA7, CDK12, ANGPT1, FOXO3, DNAH6, PSG2, EXT2, DDR2, MSH3, G3BP2, SLC1A2, KRAS, GALNT12, PSMB5, H1-2, RAC2, PHF6, CYBA, H4C9, PLK1, SHH, INPP5D, CAPN7, ARFGEF2, SVEP1, F8, ACTG1, SGCZ, CDK6, BCR, ADGRL2, CHN1, CSF1, GABRA6, ARAF, PRKN, FOXQ1, CBLB, TP63, PIK3C2B, FAT4, FANCG, MYCL, NTRK1, KIT, SEMA3E, EPHA3, VDAC2, DRGX, NCSTN, OR2T4, GPC3, ZC3H11A, SULT1A1, CYP2C8, RPL22, IDH1, PDGFRA, SF3B1, CTNNA1, PASK, FAM135B, OMD, OR6F1, ATIC, ZNF804B, PCK1, CLTC, XRCC3, MMP11, TP53BP1, HERC2, MLLT3, TET2, PCSK6, MIB1, AKT2, AFF1, IGSF10, COL26A1, PDGFB, PTPRK, ARNT, PCSK7, CLSPN, HSPH1, PPP6C, SF1, PLAG1, GLB1L3, FAT1, BCL2, INHBA, IFNGR1, SETBP1, NCOR1, WWP2, BCL9, RICTOR, PDK1, FGF10, LIFR, ELF1, EPAS1, BCL2L1, GRB7, PTGS2, PLXNB2, FYN, AXL, TFDP2, TFDP1, UMPS, CPS1, PAX7, FH, RGS3, ADGRA2, CILK1, BTK, NR1I2, EML4, MNDA, PRKAA1, FLT3, CTNNA2, TCF3, POLR2B, CIITA, SMAD2, XPC, ZFPM2, TGFBR2, CNTN5, LRRC7, RIT1, CTCF, EEF1A1, MIOS, TNPO1, COL5A1, NOTCH4, FGF23, SI, FRMPD4, IL21R, COPS2, NCOR2, NF2, SMAD4, BRCA2, NIN, FOXP1, H2BC12, HDAC9, ATRX, MN1, USH2A, TAF1, CCT6B, RPGR, DIAPH1, APC, FCGR2B, SBDS, DOCK7, PABPC1, AMER1, ZNF638, RUNX1, PER1, RSPO2, NLRC3, CYP3A5, PTCH2, SRC, CRYBG3, NTM, HEY1, SDHA, VHL, ITGB3, RNASEL, C1QA, PIK3C2A, TSHR, MSN, MKI67, LCP1, DUSP22, BCLAF1, PTPRJ, EIF3A, ERRFI1, KAT6B, CDK8, PTPRF, P2RY8, OGDH, MSH4, RHOT1, H1-4, PTK2, TBX15, WDR90, FGFR1, TBX22, RAF1, CUX1, ETV1, MYH11, MLH1, PAX3, RNF213, TEC, MAP2K1, NCF2, ATP11B, CUL3, COL5A2, MCM3, POM121, PTPRD, L3MBTL1, CD33, HIP1, POT1, PMS2, LRP1B, AHNAK, FANCC, TRIM58, CNOT4, CCND3, H3C2, JAK1, CCT5, NTRK2, MYCN, CHEK2, SLC22A3, RANBP2, FANCA, TPR, MAGI2, IGF1R, OR4A15, AFF4, SMAD3, SLC22A2, PMS1, TLR4, ALK, AMOT, C8orf34, HNF1A, DMD, TMEM127, PDILT, RAC1, RET, ASPM, FASLG, GIGYF1, CASQ2, KNSTRN, CDKN1B, ERBB4, YBX1, CSMD1, CTLA4, RHEB, RPS6KB1, EIF2AK3, PTPN11, CNTN1, MDM2, HSP90AA1, CREB3L1, OPCML, SPSB4, LAMA2, IRS2, NFATC4, NCK1, LSMEM1, CEBPA, EPHA2, WWOX, SF3A3, PTEN, SNX29, CHD4, MMP2, CD74, CSNK2A1, EPHA5, BRAF, ERCC2, SRGAP1, KLF4, CDK4, ERG, HSP90AB1, EGFR, CTNNB1, ROS1, ABCB1, RELN, COL5A3, TRPC5, NDRG1, FUBP1, EPPK1, GUSB, CHD1L, BAP1, ESR1, HGF, RSPO3, ING1, EP300, PPM1D, NR2F2, ANKRD30A, MYBL2, ROBO2, ATP1A1, SDHB, PCLO, CCNA1, FAM131B, SUZ12, ELF4, RAD54B, TBL1XR1, LRP4, CCND2, NFE2L2, NBN, FOXA1, FGF6, NDUFA13, SUFU, SUCLG2, EPCAM, NUTM1, SLC67A1, CBFB, BCL2L11, MUTYH, TP73, ABL1, PALB2, NR4A2, EGR3, HLF, NTRK3, MS4A1, SDHC, KDM5C, EXT1, H2AC16, MAX, FGFR3, SERPINA7, GMPS, ZNF521, SUCLG1, EBF1, AKAP9, WSCD2, FCRL4, CCNE1, CCND1, SLC16A1, GATA2, PRKDC, FLI1, HCLS1, H2BC5, MAML2, GPX1, NCAM2, HSD3B2, SOS1, WWP1, FCGR3A, AURKB, MED12, TLX3, NOTCH3, SMARCE1, TYMS, ASXL2, ACVR2A, RBL1, ZFP36L2, MAP3K1, ERBB2, TRRAP, TCL1A, PC, AFF3, SLC34A2, HSPD1, REL, DHX9, POLE, H1-3, TBX3, SMC1B, TENM3, NEB, BTLA, HDAC4, ASTN1, NSD3, PPP1R17, FANCM, TAL1, EPOR, PRKCI, BRWD1, IMPG1, CYP1B1, NSD1, TTL, U2AF1, SPOP, CRLF2, ELOC, HSPA8, PDE4DIP, CHD9, SNCAIP, PDGFRB, ACTB, ANKRD27, BRINP3, XBP1, ZMAT3, TCF12, PIK3CG, MYD88, ASMTL, MCL1, RECQL4, TAF15, HDAC1, LGALS8, ASH1L, ADAM29, TTF1, TCERG1, ERBB3, ETV6, GLI3, PLCB1, BCL2A1, RINT1, CSF1R, HMCN1, KMT2A, ACVRL1, LRTM3, SMARCA4, KLB, ARID1A, FN1, ROBO3, RAD51B, BARD1, FLT1, B2M, DOCK2, PIK3CA, CBR3, BRD3, MTOR, PPARG, POLD1, ETS1, TFE3, PLCG1, RHOH, PRAM1, IFITM1, BCORL1, IFNG, SLCO1B3, ATM, PTGS1, STAT5A, ASCL4, ABCC2, NKX3-1, UGT1A1, TYRP1, ATP2B3, MAPK1, ZIC3, H2BC11, NRP2, SEC31A, PTPRO, HOXA3, FANCD2, GAB2, BRSK1, TCF4, POLQ, RUNX2, WASF3, BCL11A, CDKN1A, SYK, PSMB1, CYP1A1, ZNF384, POTEG, BIRC3, MDH2, PTPN2, USP6, KDM2B, HNRNPDL, ZFHX3, GRM3, CDH1, CHD6, IGLL5, SRGAP3, HCN1, SRSF2, HOXC13, DOT1L, TYR, IGF2, SNTG1, NAP1L1, SERPINB4, ABCG2, PAX5, KALRN, GNA13, SOX10, ACACA, TUSC3, CDKN2B, ERCC1, MCC, IKBKE, DHX35, NOTCH2, SLX4, WDTC1, GFRAL, MDM4, TMPRSS2, BRCA1, MACF1, FGFR2, MAPK3, IL7R, TNFAIP3, DDX5, PKHD1, TJP1, SYNE1, IL6, GRIN2A, DNAJC11, CD274, KCNJ5, MPL, H2AC6, SMO, MLLT6, FGF3, CIC, NRXN1, FBXW7, STAT1, SOX17, PDCD11, DCC, H2BC17, SRSF7, FOXA2, INPP4B, EIF4G3, FRG1, CSNK1A1, ITK, SFPQ, PRDM16, TRIO, IGF2R, RHOA, YY1AP1, MSH2, OBSCN, SDHAF2, ARHGAP26, FNDC4, ALB, TLL2, USP8, MUC5B, BPTF, GNG2, CNOT3, ERBIN, NUP98, ELAC2, GNA11, SEMA6A, THBS2, CYP2A13, TRIM24, CADM2, MAP2K4, KMT2C, NRAS, CLDN18, KEL, CDKN2A, RPTOR, ASXL1, PDCD1LG2, APOBEC3B, FKBP5, PBX1, RYR1, EWSR1, LYN, IKZF2, FGF14, ARHGAP29, KDM5A, EPHB4, WNT5A, IRF4, KDM6A, NUP210, TGM2, EPC1, LRP5, FMN2, CCT3, GNAQ, LRP6, ATR, ANKRD30B, SMC1A, CRTC1, TSC1, MYH10, KAT6A, ADAMTS5, CACNA1E, NUTM2A, NCOA4, BMPR2, HECW1, ZNF217, LRP2, H3-3A, NFE2L3, BAZ2B, DDR1, CLP1, RAD21, MSH6, CLCC1, DLC1, PCDH18, NBPF1, RAD51, KDR, RNF43, CYP2D6, CDK13, TP53, RFC1, CSF3R, SOX9, H2AC11, PREX2, HOXA11, UPF3B, MEN1, TCF7L2, FLG, FUS, ABCC11, WIPF1, FZD1, ACIN1, IRF2, TRERF1, PLCG2, C1S, MPO, SSX1, NSD2, MRE11, C3orf70, SLC22A16, CYLD, KRTAP5-5, PRX, NOD1, KLHL6, HOXD13, MTRR, GLI2, AKT3, CNTNAP5, TERT, TENT5C, PRRX1, FAT3, OR4C6, STAG1, TGFBR3, FAP, SMURF2, CASP8, CARD11, PAG1, FXR1, PTCH1, HOXA13, H2AC17, ANKRD36B, WNK1, MYB, BRD4, BCAS1, KIF5B, SF3A1, CHD1, FAS, AGO3, DEK, MRTFA, MYH9, MAP3K13, BLM, ROBO1, SCUBE2, NF1, PRKCB, PAK1, LRRK2, PIP5K1A, CCNB3, MITF, PKD1L2, MAD1L1, FLNC, CDC73, TCP11, CHEK1, ITSN1, TNN, ECT2L, FMR1, P4HB, GSTP1, FGF4, ACTG2, CHD3, EPHA1, BRD2, MAGOH, EPS15, EMSY, AFF2, CDA, PABPC3, EPHB1, CHFR, CD5L, PIK3C2G, MTHFR, XRCC1, TGFBR1, SYNCRIP, PHF1, IDH2, TOP2B, KEAP1, GSK3B, CREBBP, MAP2K2, ABL2, PTPN13, PTPRB, ARID1B, GLI1, NOS3, ZBTB16, DPYD, EZH2, NPM1, SERPINB3, NUMA1, PRKAR1A, PRDM1, SOX2, ABCA13, MAML3, MECOM, CSNK1G3, TMEM132D, AKT1, ZNF750, RARA, CHD8, ADCY1, DAXX, IFITM3, NQO1, TAF1L, FOXL2, DIS3L2, FCGR1A, VEGFA, MSR1, DYSF, BIRC2, MLH3, JARID2, UBE2D2, XRCC2, TSHZ3, STAT3, AURKA, NOTCH1, ARID4B, TOP1, PAK3, DDX3X, AR, CAMTA1, DTX1, RXRA, FLCN, CRKL, TRAF5, BRIP1, TUBA3C, PIK3R1, DNM2, MYO3A, CDKN2C, CYP2C19, ABCC1, CDH23, RAD51C, PTPRU, NCF4, PRF1, ARAP3, THBS1, SETD2, POM121L12, ARFGEF1, RAB35, BUB1, SIN3A, RAD51D, ZNF814

Column: CAM4-13-e70398-s004.xlsx-S4-Supplementary_Table_S4_Gene_list_of_DNA_damage_repair_genes
Genes (6): MRC1, PMS2, PMS1, MSH6, MSH2, MLH1

Column: CAM4-13-e70398-s004.xlsx-S4-Unnamed_1
Genes (5): ERCC2, NR1H2, ERCC3, ERCC5, ERCC4

Column: CAM4-13-e70398-s004.xlsx-S4-Unnamed_2
Genes (10): BRCA1, RAD51D, RAD51, RAD51B, RAD54L, RAD50, NBN, MRE11, RAD52, HR

Column: CAM4-13-e70398-s004.xlsx-S4-Unnamed_3
Genes (7): BRIP1, BLM, FANCC, FANCA, PALB2, BRCA2, RAD51C

Column: CAM4-13-e70398-s004.xlsx-S4-Unnamed_4
Genes (5): MDC1, ATM, ATR, CHEK1, CHEK2

Column: CAM4-13-e70398-s004.xlsx-S5-Supplemenrary_Table_S5_The_relationship_between_chromatin_regulatory_genes_and_UC_T_stage_and_grade
Genes (7): EP300, KDM6A, SMARCA4, KMT2D, ARID1A, CREBBP, KMT2C
